Paper: PMC6370890
Source: Rummagene, which extracts columns of genes from supplementary tables. Genes are given as human symbols even where the study used another organism, and not in the table's order.

Column: 41418_2018_141_MOESM7_ESM.docx-0-DEGs_1
Caption: in Ubqln4-overexpressing MKN45 cells verified the DNA microarray assay results (Fig. 4a, Supplementary Table **S4**)  Supplementary Table S4
Genes (25): TP53I3, NAV2, RPS6KA5, IL1B, TP53, ACOX2, FAS, CDKN1A, DERL3, GLS2, TRIM31, CCNE2, IGFBP3, DEPTOR, YBX2, EIF2AK3, GIT1, PHF12, SERPINB5, CRABP2, MDM2, ACRBP, MT4, SESN2, IL13RA2

Column: 41418_2018_141_MOESM6_ESM.xlsx-Hdown1_5-GeneSymbol
Caption: in the Ubqln4 overexpression group and upregulated in the Ubqln4 knockdown group (Supplementary Table **S3**)  Supplementary Table S3
Genes (374): TMTC4, ZNF695, H4C1, DOK3, FAM81A, FZR1, WIPF1, PEX11G, ALX4, PHGDH, ZNF541, SGO2, GSTCD, SSBP4, FANK1, CALML4, POLD3, DCN, RBM43, CCR10, REL, MYCBPAP, PABPC4, H4C5, HLA-DOB, SSBP2, CKAP2L, MYB, NDRG1, BAG4, KATNAL2, CCNA2, WDR86, MCM10, SPACA9, TMEM53, RECQL4, CPNE2, MGA, NUDT7, DERL3, THAP10, TERF2, POLE2, HAUS8, HLA-B, GABBR1, POLR3G, HELLS, VAV3, AIG1, MAP3K20, ACRBP, FBXO43, NUDCD1, SHROOM1, ENTPD2, PER3, TMEM170B, OBSL1, BMP8B, IFTAP, ZNF658, TCF20, KLRG1, ULBP1, CA11, DCPH1, PCED1B, LCLAT1, PRC1, PCOLCE, GNL3L, HSD11B2, P3H3, PRIMPOL, RHPN1, PBK, SLC9A4, GLS2, BNIP3, ZFTA, PTPRB, CBFA2T3, RFWD3, KCNH5, TSPAN3, NPAT, ARHGAP19, MTSS1, HASPIN, C4orf46, UBL4A, LAMC3, SMIM45, IL17RE, ZNF48, DPP7, MTBP, RIBC2, CFP, SLC29A2, MAP3K12, RAD51AP1, KRI1, PTCH1, ARFRP1, MNMIP1, POGLUT3, DHFR, KDM4D, MND1, YBX2, DISC1, PAGE1, KIAA1328, CDCA7, SNCA, TICRR, NCR3LG1, MMD, NUTM2G, C9orf40, SLC38A5, CENPH, FBLN7, ZNF250, KMT2E, HROB, SFMBT2, TMEM45B, IL17RB, RBM15B, HSD11B1L, IGFBP3, FMR1, MT1X, TMEM65, CCDC172, RASSF2, PLK4, DNA2, H1-3, PCSK1, TONSL, AK4, ARSG, MYC, C1QL1, ATRIP, MAD2L1, ATG16L2, MKI67, RPS6KA5, GGT7, ARLN, KIF15, SZT2, PUS7, FAM110D, KIF20B, CELF4, KLHL35, GIT1, PSIP1, ZNF443, SMR3A, XRCC2, PHF19, IRS1, RAPGEF6, PPAN-P2RY11, ANKRD10, NEIL1, HK2, ZNF749, TFR2, COX11, FAM216A, GRIN3A, KCTD12, NRARP, ASPM, SYCE2, WDR20, PRIM1, SV2A, SOX13, MMS22L, KIFC1, FANCB, TTK, GRAMD1C, ABCC3, GLB1L2, YIPF3, BLM, PPP1R12B, ZCCHC7, ZFP37, FAAH2, PMS1, CPAP, GLI2, RUMY4, BIK, NAA40, QTGAL, CXCR4, SGSM2, NOXA1, NR6A1, TTC12, HDAC10, PLXDC1, HLA-F, WDR76, KNTC1, BRSK2, NAV2, C10orf95, JPH3, TXNIP, CLASP2, HPS1, PPM1J, FERMT1, CC2D2A, PRELID2, ZNF532, ESCO2, PALM3, FJX1, GRIN3B, NSD2, PDHA1, PDSS1, RPS29, MBLAC2, DUX4, CFB, KIR2DS2, DZANK1, RAD54L, ZBTB1, RCOR2, SUCLG2, PDK1, SEC14L2, MUC1, ITGB3BP, KLHL23, ENDOV, PIGZ, POLR1D, CDHR4, ENO3, ENO2, CLCC1, UBE2E1, MEX3A, ZGRF1, MYLK2, EME1, SYNGR3, LILRB3, WASF1, PHF12, SEC14L4, ZNF407, ATAD5, GSTM5, DEPTOR, B3GNT4, PATE3, INPP5A, CCNE2, INCENP, FOXRED2, SF1, HOXB9, CFAP96, TRIM61, APOM, CSTF2T, DTL, SPATA33, TAAR2, PCDHA5, UCKL1, B4GALNT4, TMEM240, LUC7L3, CLGN, NUDT13, IL15RA, ITGB1BP2, ZNF169, TMEM80, GSTA4, IRF2BP1, ZNF239, DRC10, PATJ, PROSER1, MORN1, HNRNPLL, KREMEN2, DMTF1, PLEKHA4, ZNF430, ZNF813, RRN3, RAC3, SLC68A1, DRD4, KCNK15, FAT3, POLD1, FAHD2A, DDX11, PLAGL1, BRCC3, NREP, NUDT6, ZNF232, VKORC1, EFNA3, FANCD2, APPL1, DTWD1, PKP2, MAMDC4, GAA, DENND1C, HSD17B8, KRTAP6-2, TMEM145, PPP1R36, WDR90, MYO5C, NT5M, SACK1B, PTER, CIRBP, LMNB1, QTRT1, EFCAB3, GDF11, DAND5, DCLRE1B, THRAP3, TERT, H4C16, TRAF3, PHF21B, ADAMTS13, SEC31B, RFXAP, LRP1, SLCO2A1, WDR54, SPAG5, FAM111B, ZNF426, CTAG1A, FAHD1, ARHGAP11A, POLR1B, SMIM19, CDH12, POTED, METAP1D, PRRT2

Column: 41418_2018_141_MOESM5_ESM.xlsx-Hup1_5-GeneSymbol
Caption: the Ubqln4 overexpression group and concurrently downregulated in the Ubqln4 knockdown group (Supplementary Table **S2**)  Supplementary Table S2
Genes (402): TEX261, PLK3, PDZK1, EPB41L5, TAOK2, CCDC9, ANTXR2, MTMR10, MDFI, WDR13, ZDHHC11, GK, CHPF2, BLOC1S3, PAEP, UPK3B, VSIR, IDS, COL4A1, ABTB1, DDAH2, PLAAT5, RASSF5, JOSD2, OLAH, STK10, QPRT, ISG15, FOXA1, TFAP2C, ELAPOR1, CPAMD8, GBA1, S100A3, SLC41A3, TNXB, RILP, BAIAP2, CDKN1A, ATXN3, TSPAN12, HRCT1, CYSRT1, PLEKHO2, PPIC, TRNP1, EFR3B, TNFSF9, MRGPRF, RAP1GAP, PSCA, UBE2H, OTULINL, ST3GAL1, GPRC5C, PKDCC, GNAS, TRMT2B, ETV1, SLC51B, DOCK8, TNFRSF10C, ERLEC1, B4GALNT1, NCEH1, ALDH3A1, GFPT1, SLC45A4, GLTPD2, SAMD9L, RNF144B, ISY1-RAB43, MDGA1, ZNF655, SLC29A3, MSANTD3-TMEFF1, CCNJL, YPEL5, LBH, SLC44A3, SPRY4, TMEM154, MAP1LC3B, SLC25A42, NTN4, SLC1A7, RADIL, KLHL30, SERPINB5, LGALS9C, HYOU1, WIPI1, SPINK13, FKTN, PNPLA2, MYO5A, HIP1R, ZFTRAF1, SPOCK1, CEACAM1, ALS2, PSAP, WFS1, SSX3, RAB27B, CEMIP2, SH2D3C, STK40, DHDH, PLEKHM1, ACOX2, ATG4A, C1S, CT47A11, DYSF, TMEM53, FRMD3, HKDC1, DEFB1, NKAIN4, FAXDC2, MALL, NOSTRIN, RAPGEF3, ATG13, CES2, AEN, TP53I3, TMEM40, KRT15, SLC25A20, MB21D2, PLAAT4, HHIPL2, IL6R, ABCB9, PDK4, CEP85L, H2AJ, SPOCK2, AKR1B1, WSCD2, GM2A, GSG1, CYP26B1, IGFBP4, HES2, ANGPTL4, IFI44, TM4SF19, RPS27L, NPAS1, EMP1, KMO, SHISA4, ETV4, DLX2, CREB3L3, DOK7, CLIP2, PITRM1, HMOX1, FABP3, EEA1, SPDEF, SECTM1, CDC23, PIP4K2C, KCTD5, B3GALT4, TFPI, KRT19, RNF19B, SESN2, IFIT1, RASIP1, STAT4, RBP4, KLRG2, PLCL2, IDH1, CREM, LY6G5B, CCDC186, HNF4A, MT4, NQO1, TCN2, ANXA1, RASL11A, SEC24A, GTF2IRD2B, PLAU, LYPD3, BBS9, TRANK1, HBA2, LYG1, ASS1, GDF15, KAZALD1, IGFBP6, ANPEP, IL13RA2, EIF2AK3, ZFP36, SFMBT2, SSC5D, CDC14B, LIMK2, TCTA, MYEOV, SLC26A2, LAMA1, CALHM2, PHLDA2, BTG2, SLC16A6, AGPAT4, SLC11A1, CIDEC, SLC38A12, CHIC1, ADGRG1, ACKR3, VSIG10L, CHRM1, TDP2, HCST, POF1B, BBC3, SH2D6, ATG2A, MAOA, SH3GL2, SAMD9, CDA, GNG12, OSTM1, ATOH8, CALHM3, PRRG1, GPRIN3, FABP6, LY6D, TSPAN10, SPINK5, CNGA3, ACOX1, HRK, TGM2, RETREG1, ADIRF, CUL4B, TFF1, CACNG6, CITED2, LIPH, SMIM5, ARL3, PDZD2, ITPKC, PI16, IL1B, ADGRL1, PDIA3, ABCG2, XDH, ALAS1, POLD4, ZNF44, TM4SF4, VMAC, LIPE, ADAT2, MMP19, TRIM5, PTPRE, SLC37A2, F2RL2, CMAS, ATP9B, OAS1, FOXN1, GLI3, GLIS3, MDM2, PLEKHB2, CCL26, PCBP4, TBC1D31, TMT1B, SRGN, CTSL, CIMAP1C, CHPF, SMPD1, TMEM140, TPPP, TSPYL2, CDH5, VIPR1, LXN, CSF1R, NOS3, PAPSS2, H2BC18, CTH, RREB1, OSGIN1, SLC10A7, TMEM253, PINK1, RCAN1, SLC12A4, ZNF585B, UGT1A6, SLC49A4, FAS, SPEF1, SPTLC1, DDIT3, CRABP2, PLIN4, CHAC1, TRIM31, PBXIP1, PROSER2, JUP, CKMT1A, TRPC6, GRN, ZNF563, SLC16A4, DNAJB9, PANX2, MYO18A, OASL, TIMP3, MYO1G, ATOSA, ZNF641, MYZAP, NABP1, LAMC2, TUBB2A, PRKCZ, CORO1B, FRMD4B, SPTBN5, NIPAL3, TUBB3, FGFBP1, MOSPD1, TAF13, PCYT2, IL7R, SLC7A11, SLC17A5, FTL, SRPX2, NRG4, CSF2RA, ZBED1, MSMO1, TMEM217, HSPB8, SYNE1, SERPINE1, IRF7, DTX4, HBQ1, MUC5AC, SCP2, S100P, AANAT, ACTA2, CDKN1C, ZSCAN1, SPON2, NDST2, ITGB2, ITPRIP, TSPAN1, RRM2B, MFGE8, TNFRSF1B, FAM167A, PLAT, RDH10, TPRA1, TP53INP1, FBLN5, LAMA4, CBLN3, RHOQ, CLU, LOC728392, ASIC3, NEU1, CRYBG2, RNF225
